Gene lists read by software from the paper's tables and supplementary files (Rummagene). Names were converted to human gene symbols, whatever the organism studied; row order is not kept.

Genes (7): KRT12, PTCH2, KRT75, SLC25A6, VDAC2, KRT19, LYZ
Column: 41419_2018_557_MOESM1_ESM.docx-0-Protein
Caption: characterizing the C2EIP-PTCH2 interaction with GST pull-down assays and mass spectrum analysis (Supplementary Table **1**)  Supplementary Table 1

Paper: PMC5923244
